Paper: PMC11681427
Gene lists read by software from the paper's tables and supplementary files (Rummagene). Names were converted to human gene symbols, whatever the organism studied; row order is not kept.

Column: Table1.docx-0-FeatureName
Genes (8): IL27 HDC LOC105378571 DCSTAMP GCSAML COL23A1 PTGER3 AKAP12
